Source: Rummagene, which extracts columns of genes from supplementary tables. Genes are given as human symbols even where the study used another organism, and not in the table's order.

Genes (73): ACTL9, H2BC21, SGK3, ZNF578, NPTX1, TSSK2, MAFF, DUSP6, IL33R, CHAC1, CARD9, RASGEF1A, LGALS9C, ABCA4, ZNF599, DCAF4L1, MYO15B, EPHA2, GIMAP6, LY9, ABHD4, DUSP4, MAPK11, PGLYRP4, CCDC183, TGFB3, MFSD2A, PDF, CKLF, STYK1, FCGBP, PITPNM3, CCDC9B, ATG16L2, CD72, RRM2, TMEM213, NOS3, VSNL1, GPR84, DSCAML1, MEI1, SPRY4, CFAP161, APLNR, ATP2C2, TNNT1, CAV1, SAT1, CEACAM16, ITGB4, CD300A, TP53INP1, ADAM33, GRIP2, ENG, PCDHGA12, GIMAP4, OPRL1, OXTR, SCARF2, TOX2, MMP9, RDM1, TMEM86A, SLC2A7, CLUL1, SOAT2, CDKL4, CASS4, ACRBP, SLC14A2, PRDM8
Column: GCC-59-639-s005.docx-0-Gene_ID
Caption: Supporting information Table 1 (Methotrexate)Supporting information Table 2 (Pralatrexate)  Click here for additional data file

Genes (88): ABCA4, RDM1, C9orf152, CCNG2, TMEM213, ATG16L2, LOC102724197, RAB41, MT1H, ZNF578, PSEN2, ANGPT4, ADAM33, MMP9, PITPNM3, GPR45, GJB2, TOX2, NR4A2, NABP1, ACRBP, PDF, SLC16A8, CFAP119, DUSP4, KCNAB1, ARL6, NPTX1, EVI2A, CCDC183, CFAP161, GIMAP4, STC1, GRM1, HGH1, AIFM2, TBX6, MAPK11, JPH3, RNF207, CGNL1, PIPOX, RYR3, PGLYRP4, MPZ, TMEM86A, AK1, CD2, TP53INP1, PFN4, ACY1, SOCS3, LYRM9, SAT1, LY9, FAM43A, GIMAP6, FOXB1, AKR1C1, PRDM8, CDH23, NOG, DSCAML1, MYCBPAP, GIMAP1, CEACAM16, DUSP15, SEC16B, MAML2, SNX24, TMEM8B, MYADML2, NELL2, RASGEF1A, RRM2, GRIP2, OPRL1, FCGBP, MYO15B, EXD3, SCARF2, FOSL2, CASS4, IL33R, OR7D2, H2BC18, PHETA1, CREBRF
Column: GCC-59-639-s005.docx-1-Gene_ID
Caption: Supporting information Table 1 (Methotrexate)Supporting information Table 2 (Pralatrexate)  Click here for additional data file

Paper: PMC7540375
